Paper: PMC8974431
Source: Rummagene, which extracts columns of genes from supplementary tables. Genes are given as human symbols even where the study used another organism, and not in the table's order.

Column: canres-81-5060-s003.docx-0-Upstream_Regulator
Caption: cells. Ingenuity Pathway Analysis (IPA) was therefore employed to identify the potential upstream regulators. **Supplementary Table S4**  Supplementary Table
Genes (9): OSMR, CTSG, NFE2L2, EGF, MTPN, SSB, IL6, OSM, VEGFA
